Paper: PMC9453314
Gene lists read by software from the paper's tables and supplementary files (Rummagene). Names were converted to human gene symbols, whatever the organism studied; row order is not kept.

Column: Table_2.xlsx-Sheet1-gene
Caption: Click here for additional data file
Genes (322): PRKCB, CX3CL1, ITIH3, THEMIS, CXCR6, CD52, WAS, XCL2, IL17B, TNFRSF17, SCML4, ERVFRD-1, C2CD4B, CD69, CD1E, CCL13, SELP, RPL3L, IL18RAP, TSPAN32, KLK14, COX6B2, ZBED2, TRIM36, TLR10, CRTAM, MT1M, PSMB9, CD79B, CXCL2, GPR171, SCARA5, VPREB3, TBX21, PNOC, OLFM4, CD38, PLA2G2D, MEOX1, CEACAM4, PIGR, SIT1, ASB2, ACAP1, MAP1LC3C, C11orf21, GZMB, VEGFD, BTLA, MAL, CAVIN2, HLA-DMA, GBP5, CXCL9, HLA-DRB1, ARHGAP9, RASGRP2, BMPR1B, C16orf54, CD8A, HLA-DPB1, PLAC8, ICAM3, LAG3, C8orf34, NCR3, DOK2, MS4A1, SLAMF6, CD1C, CCL14, SP140, HLA-DQB2, SNX20, JAK3, GPIHBP1, PCDH10, CD74, CCR7, BGLAP, LCK, P2RY8, MEI1, ACAN, DPEP1, HCST, GCNT3, KCNC1, CLEC10A, ICOS, S100A9, DTHD1, NTF4, SLAMF1, IL9R, POU2AF1, MYT1, KLRC1, KLRK1, HLA-F, CCL4, CH25H, TNFRSF13C, TRAT1, HLA-DRB5, FCN1, CST7, JAML, RASAL3, APOBEC3G, PXDNL, GFAP, KLHDC7B, CTSW, IL12RB1, PPM1E, RIMS4, ACY3, GNLY, APOA1, PRF1, ALDH3A1, GZMA, CXCL11, GRAP2, KCNJ3, CORO1A, CCL5, FCER1A, GZMM, CD5, CD27, TIFAB, CCL17, PSTPIP1, CCDC88B, JCHAIN, IGLL5, GFI1, AVPR2, ADGRG5, S1PR4, CHRDL2, GRIA4, CHIT1, NKG7, TNFRSF8, CADM3, ACKR1, CD96, CD8B, FUT7, VMO1, FREM2, SLA2, LAX1, TNN, INSYN2A, FCRL6, IL7R, CXCR3, SLC34A2, GIMAP7, NCF1, CSF2RB, CNR2, CCL21, SPNS3, COL2A1, CLEC4E, MFAP4, GBP1, ITM2A, IL33, HLA-DQB1, UBD, OR2I1, CD37, TMEM145, GBP4, TP53AIP1, FASLG, ARRDC5, KCNJ10, TBC1D10C, BBOX1, APLP1, SYNPO2L, UBASH3A, PHKG1, CD244, CXorf65, SOCS1, CTLA4, GPR174, TF, CCDC178, CMA1, FCRLB, CIITA, IRF4, CD300LG, CD79A, RARRES1, SAMD3, CD6, GLB1L3, TIGIT, ZAP70, GZMH, PDCD1, CD1A, CLEC9A, ZNF683, FCRL5, OGN, PLAC9, CDX1, AIM2, ASGR2, PEX5L, CXCL1, CD3G, PAX5, LTB, FMO3, RHCG, SIRPG, HLA-DQA2, CD3E, CD19, FCRL3, DNASE1L3, FAM110D, TMIGD2, GZMK, BLK, LY9, CD247, SLAMF7, CD7, IL21R, HLA-DQA1, TSKS, P2RX1, CARD11, STAP1, CYP2A6, EBI3, CPB1, HLA-DPA1, CD2, TP63, LGALS2, NIBAN3, PTPN7, MAP4K1, VNN1, HSD11B1, SH2D1A, FOSB, GPR55, C7, JSRP1, PYHIN1, EOMES, TREML2, HLA-DRA, FCRLA, TNFSF14, PTN, LILRA4, PLA2G2A, CCR2, KLRB1, SAA1, BANK1, PTGDS, XCL1, FAM135B, LTA, CYP4F12, IL20RB, ZNF831, CCL23, KIF19, XDH, CLNK, BRINP2, HLA-DOB, ITK, IDO1, CCL19, CD40LG, KCND2, TESPA1, CFP, STAT4, CD48, ATOH8, APOBEC3H, XCR1, RUFY4, S100A8, SPOCK2, SPIB, CD3D, IL2RG, MSLN, LAIR2, CTSG, CALHM6, NUGGC, BHLHE22, SAA2, IL32, CLDN5, ZBP1, HSD17B2, TMC8, NRCAM, GMFG

Column: Table_1.xlsx-Sheet1-id
Caption: ZNF683 that met the criterion of p< 0.2 were retained for further analysis ( **Supplementary Figure 1A**)  Click here for additional data file
Genes (6): NLRC4, ZNF683, CD2, KLRB1, CCL5, CD74
